Gene lists read by software from the paper's tables and supplementary files (Rummagene). Names were converted to human gene symbols, whatever the organism studied; row order is not kept.

Genes (133): ARID3A, ATF1, ATF2, ATF3, BACH1, BATF, BCL11A, BCL3, BCLAF1, BDP1, BHLHE40, BRCA1, BRF1, BRF2, CBX2, CBX3, CBX8, CCNT2, CEBPB, CEBPD, CHD1, CHD2, CHD4, CHD7, CREB1, CREBBP, CTBP2, CTCF, CTCFL, CUX1, E2F4, E2F6, EBF1, EGR1, ELF1, ELK1, ESRRA, ETS1, EZH2, FOSL1, FOXM1, GATA1, GTF2B, GTF2F1, GTF3C2, H2AZ1, HCFC1, HDAC1, HDAC2, HDAC6, HMGN3, IKZF1, IRF1, IRF3, IRF4, JUN, KDM4A, MAFF, MAFK, MAX, MAZ, MEF2A, MEF2C, MTA3, MXI1, MYC, NANOG, NCOR1, NFATC1, NFE2, NFIC, NFYA, NFYB, NR2F2, NRF1, PAX5, PBX3, PHF8, PML, POLR3A, POU2F2, POU5F1, RAD21, RBBP5, RELA, REST, RFX5, RNF2, RUNX3, RXRA, SAP30, SETDB1, SIN3A, SIRT6, SIX5, SMC3, SP1, SP2, SP4, SREBF1, SREBF2, SRF, STAT1, STAT2, STAT3, STAT5A, SUPT20H, SUZ12, TAF1, TAF7, TAL1, TBP, TCF12, TCF3, TEAD4, THAP1, TRIM28, UBTF, USF1, USF2, WRNIP1, XRCC4, YY1, ZBTB33, ZBTB7A, ZC3H11A, ZEB1, ZMIZ1, ZNF143, ZNF263, ZNF274, ZNF384, ZZZ3
Column: pone.0186324.s001.xlsx-Table_A-Unnamed_0; pone.0186324.s001.xlsx-Table_B-Unnamed_0; pone.0186324.s001.xlsx-Table_C-Unnamed_0; pone.0186324.s001.xlsx-Table_D-Mark; pone.0186324.s001.xlsx-Table_E-Mark; and 8 more
Caption: 30 histone modifications, and 106 transcription factors in these cell lines (Table A in **S1 Dataset**)  Supporting tables.This file contains 27 sheets, where we do have information about the marks used, Pearson’s r and p-values for each situation evaluated, fitted linear models on 100% of the data, mark information content, and a list with download links.(XLSX)  Click here for additional data file

Genes (97): ARID3A, ATF1, ATF3, BACH1, BCLAF1, BDP1, BHLHE40, BRF1, BRF2, CBX2, CBX3, CBX8, CCNT2, CEBPB, CEBPD, CHD1, CHD2, CHD4, CHD7, CREB1, CREBBP, CTCF, CTCFL, CUX1, E2F4, E2F6, EGR1, ELF1, ELK1, ETS1, EZH2, FOSL1, GATA1, GTF2B, GTF2F1, GTF3C2, H2AZ1, HCFC1, HDAC1, HDAC2, HDAC6, HMGN3, IRF1, JUN, MAFF, MAFK, MAX, MAZ, MEF2A, MXI1, MYC, NCOR1, NFE2, NFYA, NFYB, NR2F2, NRF1, PHF8, PML, POLR3A, RAD21, RBBP5, REST, RFX5, RNF2, SAP30, SETDB1, SIRT6, SIX5, SMC3, SP1, SP2, SRF, STAT1, STAT2, STAT5A, SUZ12, TAF1, TAF7, TAL1, TBP, TEAD4, THAP1, TRIM28, UBTF, USF1, USF2, XRCC4, YY1, ZBTB33, ZBTB7A, ZC3H11A, ZMIZ1, ZNF143, ZNF263, ZNF274, ZNF384
Column: pone.0186324.s001.xlsx-Table_P-Selected_Mark_in_round; pone.0186324.s001.xlsx-Table_Q-Selected_Mark_in_round

Genes (74): ATF2, ATF3, BATF, BCL11A, BCL3, BCLAF1, BHLHE40, BRCA1, CHD1, CHD2, CREB1, CTCF, CUX1, E2F4, EBF1, EGR1, ELF1, ELK1, ESRRA, ETS1, EZH2, FOXM1, H2AZ1, IKZF1, IRF3, IRF4, MAFK, MAX, MAZ, MEF2A, MEF2C, MTA3, MXI1, MYC, NFATC1, NFE2, NFIC, NFYA, NFYB, NRF1, PAX5, PBX3, PML, POU2F2, RAD21, RELA, RFX5, RUNX3, RXRA, SIN3A, SIX5, SMC3, SP1, SREBF1, SREBF2, SRF, STAT1, STAT3, STAT5A, SUPT20H, TAF1, TBP, TCF12, TCF3, USF1, USF2, WRNIP1, YY1, ZBTB33, ZEB1, ZNF143, ZNF274, ZNF384, ZZZ3
Column: pone.0186324.s001.xlsx-Table_R-Selected_Mark_in_round; pone.0186324.s001.xlsx-Table_S-Selected_Mark_in_round

Genes (53): ATF2, ATF3, BACH1, BCL11A, BRCA1, CEBPB, CHD1, CHD2, CHD7, CREB1, CTBP2, CTCF, E2F6, EGR1, EZH2, FOSL1, GTF2F1, H2AZ1, HDAC2, HDAC6, JUN, KDM4A, MAFK, MAX, MXI1, MYC, NANOG, NRF1, POU5F1, RAD21, RBBP5, REST, RFX5, RXRA, SAP30, SIN3A, SIRT6, SIX5, SP1, SP2, SP4, SRF, SUZ12, TAF1, TAF7, TBP, TCF12, TEAD4, USF1, USF2, YY1, ZNF143, ZNF274
Column: pone.0186324.s001.xlsx-Table_T-Selected_Mark_in_round; pone.0186324.s001.xlsx-Table_U-Selected_Mark_in_round

Paper: PMC5720766
